Paper: PMC5385064
Gene lists read by software from the paper's tables and supplementary files (Rummagene). Names were converted to human gene symbols, whatever the organism studied; row order is not kept.

Column: 40104_2017_160_MOESM1_ESM.xlsx-Supplementary_Table_2-Supplementary_Table_2_Information_of_variations_in_mtDNA_coding_region_of_Small-tailed_Han_sheep
Genes (11): MT-CO3, MT-ND4L, MT-ND5, MT-ATP6, MT-ND3, MT-ND6, MT-ND1, MT-ND4, MT-CO1, MT-ND2, MT-CO2
